Source: Rummagene, which extracts columns of genes from supplementary tables. Genes are given as human symbols even where the study used another organism, and not in the table's order.

Genes (8): EGFR CD33 CTLA4 VEGFA KDR TNFRSF8 ERBB2 CD52
Column: v1.xml-Table_1-Target

Paper: PMC5422104
